Paper: PMC12533282
Source: Rummagene, which extracts columns of genes from supplementary tables. Genes are given as human symbols even where the study used another organism, and not in the table's order.

Column: Datasheet1.docx-1-Item; Datasheet1.docx-3-Item
Genes (8): F10, F8, F7, F2, F3, F9, ATP5PF, F5

Column: Datasheet1.docx-2-Item
Genes (11): F12, F5, F11, MAMLD1, F8, ATP5PF, F2, F3, F10, F7, F9
